Gene lists read by software from the paper's tables and supplementary files (Rummagene). Names were converted to human gene symbols, whatever the organism studied; row order is not kept.

Genes (34): TNRC6A, WTAP, FUS, IGF2BP3, EWSR1, PTBP1, LIN28A, LIN28B, ZC3H7B, AGO2, FMR1, SRSF1, ELAVL1, QKI, METTL3, HNRNPD, AGO1, TIA1, ALKBH5, AGO3, IGF2BP1, DGCR8, IGF2BP2, MOV10, RBFOX2, TAF15, PUM2, EIF4A3, U2AF2, FXR2, TIAL1, FXR1, CAPRIN1, HNRNPC
Column: v1.xml-Table_1-Dataset; 41467_2026_79009_MOESM3_ESM.xlsx-Section_2-Unnamed_1; 41467_2026_79009_MOESM3_ESM.xlsx-Section_3-Unnamed_1; 41467_2026_79009_MOESM3_ESM.xlsx-Section_4-Unnamed_1; 41467_2026_79009_MOESM5_ESM.pdf-6-Protein; and 11 more

Genes (8): METTL14, FMR1, ATXN2, ELAVL1, METTL3, CAPRIN1, FUS, NKRF
Column: 41467_2026_79009_MOESM1_ESM.pdf-2-RBP; 41467_2026_79009_MOESM3_ESM.xlsx-Section_1-Section_1_A_comprehensive_listing_of_the_top_10_drug_candidates_for_each_RBP

Genes (103): NDUFB2, NDUFB10, MT-ATP6, ACTB, NDUFB9, PSMA6, ATP5PB, ATF6, COX4I1, SRSF7, PSMD14, ATP5F1C, ATP5PF, UQCRC1, MT-ND1, PSMA1, ANXA11, KLC2, UBQLN2, MT-CO3, ACTR1A, WIPI2, PSMB4, PSMD11, PFN1, AMBRA1, ATF4, PSMA5, CAT, NDUFS7, SEM1, PSMB1, DCTN1, PSMA3, NDUFA10, COX6C, MAPK11, NUP93, TUBA1B, RAB8A, TP53, COX7A2L, COX7C, ADRM1, HNRNPA2B1, VCP, BAX, PSMC3, NXF1, SEC13, BCL2L1, TOMM40, ATG101, TUBA1C, NUP210, SDHA, NDUFA12, VDAC1, SDHB, PSMA2, ACTG1, NDUFB5, TUBA4A, PSMD9, NDUFB4, MT-ND4, BID, PSMD3, NDUFB7, MAPK12, UBQLN1, DERL1, ATP5F1B, NUP188, GPX1, TUBB6, TNFRSF1A, ATG13, NDUFS2, VAPB, NUP62, PSMD7, CCS, HSPA5, TUBB3, ATXN2L, NDUFC1, MAP1LC3B, SQSTM1, NDUFA9, NUP85, NDUFA2, MATR3, PSMD4, COXFA4, NUP205, ATG2A, PSMD6, ITPR3, ATP5F1A, NDUFV1, COX7A2, PSMA7
Column: 41467_2026_79009_MOESM6_ESM.xlsx-Figure_7-Fig_7a_YTHDF2_KEGG_enrichment

Genes (208): IRAK1, POLD1, SDSL, AFDN, RAC1, ACTR1A, BAX, ACTB, FLNA, NEIL1, TKT, CAPN2, PDIA3, ARPC1A, CSNK2B, ACY1, RELA, DCTN2, UBQLN2, ARPC1B, DCTN1, RBX1, TGFBR1, HNRNPA2B1, ACTN4, VPS18, TUBB3, AKT2, ARF1, FHOD1, SLC1A5, G6PD, RRAS, HSPA1B, PKM, SLC16A3, AMFR, DNAJB2, EXOC7, BAIAP2, UBE2D2, SEPTIN8, PFKP, ASS1, PSMD8, HSP90B1, ATF4, SHC1, ALDOA, DDOST, RAB5C, SEPTIN9, SEC61A1, ERBB2, TUBA1C, ROCK2, CALR, RHOB, STX10, RAB1A, WFS1, SSR4, TALDO1, ATXN2L, DCTN5, POLG, PARP1, ASL, TUBB4B, ACO2, CAPN1, SMUG1, ACTG1, GANAB, UGGT1, MAN1B1, PYCR1, ACTR1B, CTNNA1, CCM2, CTNND1, MYL12A, GLUL, AMBRA1, MAPK3, LIG1, PLEKHM1, PTPRF, DNM2, LIG3, PSMD11, NTHL1, SMAD3, WASF2, SYVN1, HERPUD1, HRAS, PCNA, HSP90AA1, PFN1, DYNLL2, CLTC, UNG, RFC2, RPN1, TMEM258, PXN, POLL, TUBB2B, HSPA5, PFKL, STUB1, HSPA8, PRKCSH, ACTR2, TUBA1A, CYTH2, SNX33, RAD23A, GSDMD, PC, GAPDH, SEPTIN2, HSPA1A, BCAR1, OS9, PNKP, FUS, DNAJB12, ADRM1, SHMT2, NUP62, CRKL, SSR2, CTNNB1, NSFL1C, SLC7A5, PLEKHM2, SSR3, TCF7, UBXN1, KLC2, HYOU1, OGG1, NUP210, UBXN6, XRCC1, PSMC5, MBTPS1, MYD88, VCP, MUTYH, AKT1, FGFR1, RPS3, MAPK13, IKBKG, OSTC, NDUFS2, MAPK1, ENO1, DYNLL1, ATG13, NDUFV1, APTX, TRAF2, TNFRSF1A, MYC, PFKM, STT3A, MAP2K7, PSMB6, CSNK2A1, UBE2J2, HSP90AB1, RRBP1, UBE2D3, ANXA2, PGK1, TUBA1B, DNAJA1, RHOG, NDUFS7, VCL, CANX, UBE2G2, NXF1, EP300, MAP2K4, TOMM40, DNAJB1, BAK1, TUBB, NPLOC4, MAP2K2, DYNC1H1, LDHA, POLD2, MAPK12, PSMD2, HSPH1, DNAJB11, ANXA11, ARPC2, NFKBIA, PDIA6, RHOA, TUBB6
Column: 41467_2026_79009_MOESM6_ESM.xlsx-Supplementary_Figure_1-Supplementary_Figure_1_binding_genes

Paper: PMC13809062
